Paper: PMC12335447
Source: Rummagene, which extracts columns of genes from supplementary tables. Genes are given as human symbols even where the study used another organism, and not in the table's order.

Column: 41598_2025_Article_15205.nxml-Table_3-Functions
Genes (10): ATP5PF, F10, F11, F12, F2, F3, F5, F7, F8, F9
